Paper: PMC11775095
Source: Rummagene, which extracts columns of genes from supplementary tables. Genes are given as human symbols even where the study used another organism, and not in the table's order.

Column: 41598_2025_Article_87608.nxml-Table_4-Cytokine
Genes (6): CXCL10 IL10 IL4 IL5 IL6 TNF

Column: 41598_2025_Article_87608.nxml-Table_5-Cytokine
Genes (7): CXCL10 IL10 IL13 IL4 IL5 IL6 TNF
